Gene lists read by software from the paper's tables and supplementary files (Rummagene). Names were converted to human gene symbols, whatever the organism studied; row order is not kept.

Genes (29): ADO, ALKBH4, ARSA, CUL9, DEPTOR, DLGAP2, DOC2A, ERLIN1, FMNL2, KCNJ11, KCTD21, KHK, LYRM4, NPLOC4, OPA1, P2RX7, PANK4, PBXIP1, PDF, PGM2L1, POR, PPA2, STON2, TGOLN2, THUMPD3, TOM1L2, TPD52L2, WIPI2, YOD1
Column: 41588_2025_Article_2291.nxml-Table_3-Gene_symbol

Genes (1607): AACS, AAMDC, AARS1, AARS2, ABAT, ABCA5, ABCB8, ABCB9, ABCC8, ABCF2-H2BK1, ABCF3, ABCG2, ABHD11, ABHD12, ABHD14B, ABHD16A, ABL2, ABLIM1, ABLIM2, ABRACL, ACAA1, ACAD11, ACAD9, ACADL, ACADS, ACADSB, ACADVL, ACAN, ACBD7, ACE, ACO1, ACO2, ACOT1, ACOT11, ACOT13, ACOT2, ACOT7, ACOT8, ACOX2, ACOX3, ACP1, ACP6, ACSF3, ACSL6, ACSS1, ACSS3, ACTN1, ACTR1A, ACTR1B, ACY3, ACYP1, ADA, ADAM10, ADAM11, ADAM15, ADAM23, ADCK1, ADCY2, ADCY9, ADCYAP1R1, ADD2, ADGRG1, ADH5, ADHFE1, ADISSP, ADO, ADPRHL1, ADPRS, ADSL, ADSS1, ADSS2, AFDN, AGA, AGAP1, AGFG2, AGL, AGMAT, AGPAT1, AGPAT3, AGPAT4, AGRN, AGTPBP1, AHNAK2, AHSG, AIF1, AIF1L, AIP, AK1, AK3, AK5, AKAP12, AKR1A1, AKR1B1, AKR1C3, AKT3, ALAD, ALCAM, ALDH18A1, ALDH1B1, ALDH1L1, ALDH4A1, ALDH5A1, ALDH7A1, ALDH9A1, ALDOC, ALG1, ALG11, ALG12, ALG2, ALG8, ALKBH4, AMACR, AMDHD2, AMPD2, AMPD3, AMZ2, ANKFY1, ANKMY2, ANKRD16, ANKRD27, ANKRD63, ANO10, ANO3, ANXA11, ANXA2, ANXA3, AP2A1, AP2A2, AP5M1, APBA1, APIP, APLNR, APMAP, APOH, APOL2, APPL2, APRT, ARAP2, ARHGAP25, ARHGAP39, ARHGAP44, ARHGEF10, ARHGEF11, ARHGEF16, ARHGEF18, ARHGEF25, ARL10, ARL15, ARL2, ARL3, ARL4C, ARL6IP5, ARPIN, ARRB2, ARSA, ART3, ARVCF, ASAP3, ASL, ASNS, ASPA, ASPHD1, ASRGL1, ASS1, ATAD3A, ATAD3B, ATAT1, ATE1, ATG4B, ATG5, ATG7, ATIC, ATP1B3, ATP23, ATP2B2, ATP5MJ, ATP5PO, ATP8A1, ATP9A, ATPAF1, ATPAF2, ATXN3, AVEN, B3GLCT, BAALC, BAG5, BAIAP3, BASP1, BBOX1, BCAM, BCAN, BCAS1, BCAT1, BCHE, BCKDHA, BCR, BCS1L, BDH1, BDH2, BHMT, BID, BLOC1S2, BLTP3A, BLTP3B, BLVRA, BLVRB, BMPER, BPHL, BRSK2, BST2, BTN2A1, BTN3A1, BTN3A3, C15orf40, C17orf100, C19orf53, C1QBP, C1S, C2CD2, C2CD4C, C2orf72, C2orf76, C4orf33, C6orf136, C8orf82, CA4, CAB39L, CABLES1, CABLES2, CACNA2D1, CACNA2D2, CACNA2D3, CACNB3, CALB2, CALCOCO1, CALU, CAMK4, CAMKK2, CAND2, CANX, CAP2, CAPG, CAPN2, CAPN5, CAPN7, CARD19, CARHSP1, CARMIL1, CARNS1, CARS1, CARS2, CARTPT, CASKIN1, CASP7, CASTOR1, CAT, CBR1, CBR3, CCDC124, CCDC32, CCDC50, CCDC6, CCDC85A, CCDC88A, CCDC90B, CCDC91, CCM2, CD109, CD14, CD151, CD274, CD38, CD40, CD59, CD82, CDC37L1, CDC42BPA, CDC42BPB, CDH13, CDH20, CDH4, CDH8, CDK18, CDK5, CDS2, CEBPZOS, CEND1, CEP170B, CEP41, CERS1, CERS4, CES1, CFAP410, CFAP418, CFL2, CHCHD4, CHCHD7, CHD1L, CHGB, CHI3L1, CHID1, CHKB, CHL1, CHLSN, CHMP1A, CHMP4A, CHN2, CHORDC1, CIAPIN1, CISD1, CISD3, CKB, CLGN, CLIP2, CLTA, CLYBL, CMBL, CMIP, CMPK1, CNDP1, CNDP2, CNN3, CNNM1, CNNM2, CNPY4, CNRIP1, CNTN2, CNTN4, CNTN5, COA6, COA7, COL18A1, COLEC12, COMMD5, COMT, COPG1, COQ8A, CORO2A, CORO2B, CORO7, COTL1, COX16, COX20, COX7A1, CPLX1, CPLX2, CPM, CPNE1, CPNE2, CPNE7, CPPED1, CPT1C, CPT2, CPVL, CRABP1, CRELD1, CRELD2, CRIP1, CRMP1, CRPPA, CRYL1, CRYM, CRYZ, CSE1L, CSPG4, CTBS, CTH, CTPS1, CTSB, CTSC, CTSH, CTSZ, CTTNBP2NL, CTU2, CUL7, CUL9, CYB5A, CYB5R1, CYB5R3, CYBRD1, CYLD, CYP4F11, D2HGDH, DAAM1, DAGLB, DAP, DARS1, DBNL, DBT, DCAF6, DCAKD, DCPS, DCXR, DDAH1, DDI2, DDT, DDX18, DDX19A, DDX19B, DECR2, DENND1A, DEPDC5, DEPTOR, DGKA, DGKB, DGKG, DGKI, DGKQ, DGLUCY, DHODH, DHRS1, DHRS11, DHRS4, DHTKD1, DIABLO, DIAPH1, DIP2A, DIRAS1, DISP2, DKK3, DLD, DLG1, DLGAP2, DLST, DMWD, DMXL1, DNAJA4, DNAJB1, DNAJB4, DNAJC11, DNAJC30, DNAL1, DNLZ, DNM1, DNM3, DNPH1, DOC2A, DOCK4, DPCD, DPP3, DPP7, DPYSL4, DTNBP1, DTYMK, DUSP19, DUSP23, DUSP3, DUT, ECE1, ECH1, ECHS1, ECI1, EEA1, EEF1AKMT1, EFEMP1, EFHD1, EFHD2, EFL1, EFNB3, EFR3A, EGFR, EHHADH, EIF1AD, EIF2A, EIF2AK4, EIF2B1, EIF2B3, EIF2B5, EIF4G3, ELP1, EMILIN2, EML4, EML6, ENDOD1, ENGASE, ENO1, ENOSF1, ENPP4, ENPP6, ENTPD2, EPB41L2, EPB41L3, EPHX1, EPHX2, EPN1, EPRS1, EPS8L2, ERAP1, ERC1, ERCC2, ERGIC1, ERICH3, ERLIN1, ESD, ESYT1, ESYT2, ETFB, ETFDH, ETFRF1, ETHE1, EVL, EZR, F12, F13A1, FAAH, FABP6, FAF1, FAH, FAHD1, FAHD2B, FAIM2, FAM107B, FAM131B, FAM162B, FAM171A1, FAM185A, FAM221A, FAM81A, FARP1, FAS, FASTKD4, FASTKD5, FBLN1, FBLN7, FBP1, FBXL18, FBXO2, FBXO22, FBXO6, FCER1G, FCGRT, FCSK, FDPS, FDX2, FDXR, FECH, FER, FGD4, FGF2, FGGY, FHIP2B, FHIT, FHL2, FKBP1A, FLNC, FLOT2, FMNL2, FN3K, FN3KRP, FNBP1, FOLH1, FOXRED2, FRRS1L, FSCN1, FSD1, FSD1L, FUCA2, FXN, GAA, GABRB1, GAK, GALK1, GALM, GALNS, GALT, GAMT, GAN, GANAB, GAPDH, GART, GAS7, GATD1, GBA2, GCA, GCAT, GCDH, GCLM, GCN1, GDA, GDPD5, GDPGP1, GFM2, GFPT1, GFUS, GGA3, GGACT, GGCT, GHDC, GIMAP4, GIPC1, GLB1, GLDC, GLG1, GLO1, GLOD4, GLRX, GLRX5, GM2A, GMPS, GNAZ, GNG12, GNG7, GNG8, GNPAT, GNPDA1, GOLGA3, GOLGA7, GOPC, GPC5, GPCPD1, GPD1L, GPR155, GPR162, GPR180, GPSM1, GPX1, GPX4, GRHPR, GRM7, GRN, GRWD1, GSDMD, GSDME, GSN, GSPT1, GSR, GSTM1, GSTM2, GSTM3, GSTM4, GSTM5, GSTO1, GSTP1, GSTT2B, GSTZ1, GXYLT1, GYS1, H6PD, HAAO, HACE1, HACL1, HACL2, HADH, HAGH, HBQ1, HDDC2, HDDC3, HDHD3, HDHD5, HEBP1, HEXA, HEXB, HEXD, HGH1, HHATL, HIBADH, HIBCH, HID1, HIF1AN, HIKESHI, HINT2, HINT3, HIP1R, HK1, HLA-A, HLA-B, HLA-E, HMBS, HMGCL, HMGCLL1, HMGN1, HNMT, HOGA1, HOMER1, HOMER2, HOMER3, HOPX, HP, HPCAL1, HPR, HRG, HSD17B12, HSD17B4, HSDL1, HSDL2, HSP90B1, HSPA13, HSPA1A, HSPD1, HSPG2, HTATIP2, HTT, HYI, IARS2, IBA57, ICA1, ICA1L, IDH2, IDH3A, IDI1, IDNK, IDUA, IFI16, IFI27L2, IFI30, IFIT2, IFT27, IGFBP2, IGLON5, IMMT, IMPA1, INF2, INPP1, INPP5A, INPP5D, IPO9, IQCB1, IQGAP1, IQSEC1, IRAG1, IRAG2, IRF3, ISCU, ISLR2, ISOC1, ISOC2, IST1, ITGA1, ITGA2, ITGA6, ITGB2, ITGB5, ITIH3, ITM2C, ITPA, IVD, JAKMIP1, JAM2, JAM3, JMJD6, JMJD7, JPT2, KANK3, KARS1, KATNAL1, KBTBD11, KCNJ10, KCNJ11, KCNJ9, KCNN3, KCNQ2, KCTD10, KCTD2, KCTD21, KCTD8, KDSR, KHK, KIAA0513, KIAA0930, KIAA1549, KIF21A, KIF21B, KLHL26, KNDC1, L2HGDH, L3HYPDH, LACTB, LACTB2, LBP, LCLAT1, LDAF1, LDAH, LDB3, LDHD, LETM1, LETMD1, LGALS8, LGALS9, LGI4, LHPP, LIMCH1, LIN7A, LMAN1, LMAN2L, LMBRD2, LMCD1, LMF2, LMNB1, LMO7, LMOD1, LNPEP, LNPK, LONP1, LPA, LPCAT1, LPCAT2, LPIN1, LRP1B, LRPAP1, LRPPRC, LRRC14, LRRC20, LRRC47, LRRC59, LRRC8A, LRRFIP1, LSP1, LSS, LY6H, LYPLAL1, LYRM4, LYRM9, LYZ, LZTFL1, LZTS1, MACF1, MACROD2, MADD, MAL2, MAN2B1, MAP1S, MAP2K4, MAP2K7, MAP3K6, MAP6, MAPK12, MAPK3, MAPRE1, MAPRE2, MARCKSL1, MAVS, MBLAC1, MBLAC2, MBOAT7, MCCC1, MCTP1, MCUR1, MDH2, ME1, ME2, ME3, MEAK7, MECR, MELTF, MESD, METTL26, MFN2, MGMT, MGST1, MGST2, MGST3, MIA3, MICAL1, MICAL3, MICU3, MIF, MIMS2, MINDY1, MIPEP, MKRN1, MLC1, MLEC, MLYCD, MMAA, MNDA, MOBP, MOCS1, MOCS2, MOCS3, MOGS, MON1B, MOXD1, MPI, MPP7, MPRIP, MPST, MPZ, MRAS, MRE11, MRGPRF, MRI1, MRM3, MRPL1, MRPS24, MRPS27, MRS2, MSMO1, MSRA, MSTO1, MT1E, MT1F, MTAP, MTARC1, MTARC2, MTCL3, MTDH, MTERF4, MTHFD1, MTHFR, MTHFS, MTIF2, MTIF3, MTMR7, MTPAP, MTRR, MTSS2, MTURN, MTX3, MUL1, MVD, MVK, MXRA7, MYH14, MYH9, MYO1C, MYO5A, MYO5C, MYOM2, MYORG, NAA80, NAAA, NADK2, NAGK, NANS, NAP1L1, NAPA, NAPB, NAPG, NAPRT, NARS1, NAT14, NAXD, NCALD, NCEH1, NCKIPSD, NDRG1, NDRG4, NDUFAF1, NDUFAF2, NDUFAF4, NDUFAF5, NDUFAF7, NDUFS2, NDUFV3, NECAB2, NECTIN1, NEK7, NENF, NFU1, NGEF, NHERF2, NHLRC2, NINJ2, NIPSNAP1, NIPSNAP2, NIPSNAP3A, NIT2, NLRX1, NME1, NMNAT3, NMRAL1, NMRK1, NMT2, NNT, NPLOC4, NPM2, NPTXR, NQO1, NQO2, NRIP2, NRP1, NRP2, NSF, NSFL1C, NSMF, NSUN2, NT5C, NT5C1A, NT5C2, NT5C3A, NT5DC2, NT5DC3, NTM, NTPCR, NUAK1, NUB1, NUBPL, NUCB2, NUDC, NUDCD1, NUDCD3, NUDT14, NUDT18, NUDT5, NUDT6, NUDT9, NUMA1, NUMB, NUP50, NXN, OAS1, OCIAD1, ODR4, OGFR, OMG, OPA1, OPLAH, OPTN, ORM2, OSCP1, OSGEP, OXA1L, OXNAD1, OXSR1, P2RX7, PACSIN3, PADI2, PAG1, PAICS, PAK1, PALD1, PALM, PALM3, PALS1, PALS2, PAM16, PANK2, PANK4, PANX1, PAPLN, PARK7, PBXIP1, PC, PCK2, PCP4L1, PCYOX1, PCYOX1L, PCYT1A, PCYT2, PDE1B, PDE1C, PDE4D, PDF, PDHX, PDIA4, PDK1, PDK2, PDLIM1, PDLIM2, PDLIM4, PDPR, PDXDC1, PDXK, PDXP, PEPD, PEX19, PEX5L, PEX6, PFAS, PFKL, PFKP, PGAM5, PGD, PGM1, PGM2, PGM2L1, PGM3, PGP, PHACTR2, PHGDH, PHYH, PHYKPL, PI16, PIK3CD, PIP4K2A, PIP4K2C, PISD, PITPNB, PITPNC1, PITPNM3, PITRM1, PLA2G4C, PLA2G6, PLA2G7, PLAA, PLCB4, PLCD1, PLCD3, PLCG1, PLCXD3, PLD2, PLD3, PLEKHA1, PLEKHA2, PLEKHG5, PLEKHM2, PLGRKT, PLIN3, PLIN4, PLPBP, PLPP6, PLTP, PLXNA2, PLXNA4, PLXNC1, PLXND1, PMM2, PMPCA, PNKD, PNMA2, PNMA8A, PNMA8B, PNP, PNPLA7, PNPO, POFUT1, POLR2E, POLR2H, POLR2M, POMGNT2, PON1, POR, PPA1, PPA2, PPAT, PPFIA2, PPFIA4, PPFIBP2, PPIA, PPID, PPIF, PPIH, PPIL3, PPM1F, PPM1J, PPP1R12C, PPP1R14B, PPP1R14C, PPP1R16A, PPP1R1A, PPP1R21, PPP1R37, PPP1R7, PPP2R2A, PPP2R5A, PPP2R5C, PPTC7, PRDX1, PREP, PREX1, PRKAR2B, PRKCA, PRKCB, PRKCD, PRKCSH, PRKG1, PRKN, PRNP, PRODH, PRPSAP2, PRUNE1, PSAT1, PSMB3, PSMD9, PSME2, PSMF1, PTER, PTGES, PTGFRN, PTGR1, PTGR2, PTGS1, PTPA, PTPMT1, PTPN1, PTPN9, PTPRE, PTPRN2, PVR, PYCR3, PYGB, PYROXD2, QARS1, QDPR, QNG1, QPCT, QPCTL, QPRT, QRSL1, QSOX2, QTMAN, RAB18, RAB24, RAB37, RAB3C, RAB3D, RAB3GAP2, RAB5B, RABL2A, RALBP1, RAP1GAP, RAP1GAP2, RAPH1, RASA1, RASAL1, RASGRF1, RASGRP1, RBBP9, RBP1, RBP7, RBSN, RCAN1, RCN1, RCSD1, RDH11, RDH12, RDH13, RDH14, RECQL, RELCH, RELL1, RELL2, REM2, RETREG2, REXO2, RFK, RFT1, RFTN1, RGMA, RHBDL3, RHCG, RHOBTB3, RHOG, RHOT2, RIC8A, RIDA, RIGI, RIMOC1, RIMS3, RINT1, RLBP1, RMDN2, RMDN3, RMND1, RNASEL, RNF25, RNPEP, RPA1, RPA2, RPAP1, RPE, RPL13, RPS6KA2, RPTOR, RRM2B, RTCA, RTN3, RTN4, RTN4IP1, RUFY1, RWDD1, S100A13, S100A4, S100B, SAA1, SAA2, SARDH, SARM1, SARS1, SARS2, SART3, SAT2, SBF1, SBSPON, SCAMP1, SCCPDH, SCFD1, SCFD2, SCG2, SCIN, SCLY, SCN4B, SCO1, SCRG1, SCRIB, SCRN2, SCRN3, SDHAF4, SDR39U1, SDSL, SEC13, SEC14L2, SEC14L3, SEC23A, SELENBP1, SELENOI, SELENOO, SEMA4A, SEMA4D, SEMA7A, SEPTIN9, SERAC1, SERGEF, SERINC5, SERPINB1, SERPINB9, SERPINF1, SESTD1, SFXN3, SFXN4, SFXN5, SGCD, SGPL1, SGSH, SH3BP1, SH3GL2, SH3GL3, SH3PXD2B, SHC2, SHC3, SHF, SHMT1, SHPK, SIAE, SIDT1, SIK3, SIRPA, SIRT3, SIRT5, SKIC2, SKIC3, SLC14A1, SLC15A2, SLC17A6, SLC18B1, SLC1A4, SLC22A23, SLC25A12, SLC25A15, SLC25A19, SLC25A22, SLC25A23, SLC25A26, SLC25A27, SLC25A29, SLC25A3, SLC25A32, SLC29A1, SLC2A12, SLC2A5, SLC33A1, SLC38A3, SLC39A12, SLC44A2, SLC5A6, SLC60A1, SLC66A2, SLC6A17, SLC6A7, SLC75A1, SLC7A11, SLC7A2, SLC7A5, SLC7A8, SLK, SMIM12, SMPD3, SNCG, SNPH, SNTB1, SNX1, SNX16, SNX32, SNX9, SOD3, SORBS1, SORBS3, SORCS2, SORD, SPATA20, SPCS3, SPON1, SPR, SPRYD4, SPTLC1, SQOR, SRC, SRI, SRPRB, SRR, SRXN1, SSB, SSTR2, STAC2, STAMBP, STAMBPL1, STARD10, STARD5, STARD7, STAT1, STAT6, STING1, STK39, STOM, STON2, STX16, STX17, STX1A, STX7, STXBP5L, STXBP6, SUCLG2, SUGT1, SULT4A1, SUMF2, SUN2, SURF1, SUSD5, SV2B, SVBP, SVIP, SWAP70, SYN3, SYNE1, SYNM, SYNPR, SYT3, SYT7, SYTL2, TAB1, TAC1, TACC2, TAGLN3, TALDO1, TAMM41, TANGO2, TAPBPL, TARS1, TARS3, TATDN3, TBC1D1, TBC1D17, TBC1D9B, TBCB, TBCC, TBCD, TCP11L1, TDP2, TECPR1, TENM4, TESC, TFAM, TFB1M, TGM2, TGOLN2, THAP4, THBS2, THEM6, THEMIS, THG1L, THNSL2, THTPA, THUMPD3, TIAM2, TICAM2, TIGAR, TIMCC, TIMM21, TIMM44, TIMM9, TK2, TKT, TLN2, TM6SF1, TMEM120A, TMEM120B, TMEM126A, TMEM128, TMEM132C, TMEM135, TMEM141, TMEM14C, TMEM150C, TMEM160, TMEM163, TMEM177, TMEM231, TMEM245, TMEM43, TMEM63A, TMEM70, TMEM94, TMPRSS5, TMT1B, TMTC4, TMX4, TNFAIP2, TNS3, TOM1L2, TOMM22, TOMM34, TOMM70, TOR1A, TOR1AIP2, TOR1B, TP53I3, TP53RK, TPD52L1, TPD52L2, TPK1, TPMT, TPP1, TPRG1L, TRAF6, TRAP1, TRAPPC5, TREX1, TRIAP1, TRIM2, TRIM25, TRIM36, TRMT1, TRNT1, TRPM3, TRPV2, TSLIG1, TSLIG3C, TSPAN15, TSPAN2, TSPAN33, TSPAN9, TSPO, TST, TSTD1, TTC27, TTC38, TTC39B, TTC5, TTL, TTLL12, TTYH1, TWF2, TXN, TXNL4B, TYK2, TYMP, UAP1L1, UBASH3B, UBFD1, UCHL3, UEVLD, UFL1, UGGT1, UGP2, ULK3, UMPS, UNC13C, UNC5A, UPF3A, UQCC6, UQCR10, USO1, USP47, VAC14, VAPB, VAT1, VAT1L, VEZT, VKORC1, VPS13A, VPS13C, VPS13D, VPS36, VPS37B, VPS4A, VSNL1, VSTM2B, VSTM2L, VTA1, VWA7, VWA8, WARS2, WASHC2C, WBP2, WDR17, WDR37, WDR41, WDR45B, WFS1, WIPF3, WIPI1, WIPI2, WNK2, WWOX, XYLB, YEATS4, YJEFN3, YOD1, ZC3HAV1, ZDHHC20, ZFAND1, ZFYVE21, ZMPSTE24, ZNF598, ZNG1A, ZYG11B, ZZEF1
Column: 41588_2025_2291_MOESM3_ESM.xlsx-Table_S3-Unnamed_3

Genes (1602): AACS, AAMDC, AARS1, AARS2, ABAT, ABCA5, ABCB8, ABCB9, ABCC8, ABCF2-H2BK1, ABCF3, ABCG2, ABHD11, ABHD12, ABHD14B, ABHD16A, ABL2, ABLIM1, ABLIM2, ABRACL, ACAA1, ACAD11, ACAD9, ACADL, ACADS, ACADSB, ACADVL, ACAN, ACBD7, ACE, ACO1, ACO2, ACOT1, ACOT11, ACOT13, ACOT2, ACOT7, ACOT8, ACOX2, ACOX3, ACP1, ACP6, ACSF3, ACSL6, ACSS1, ACSS3, ACTN1, ACTR1A, ACTR1B, ACY3, ACYP1, ADA, ADAM10, ADAM11, ADAM15, ADAM23, ADCK1, ADCY2, ADCY9, ADCYAP1R1, ADD2, ADGRG1, ADH5, ADHFE1, ADISSP, ADO, ADPRHL1, ADPRS, ADSL, ADSS1, ADSS2, AFDN, AGA, AGAP1, AGFG2, AGL, AGMAT, AGPAT1, AGPAT3, AGPAT4, AGRN, AGTPBP1, AHNAK2, AHSG, AIF1, AIF1L, AIP, AK1, AK3, AK5, AKAP12, AKR1A1, AKR1B1, AKR1C3, AKT3, ALAD, ALCAM, ALDH18A1, ALDH1B1, ALDH1L1, ALDH4A1, ALDH5A1, ALDH7A1, ALDH9A1, ALDOC, ALG1, ALG11, ALG12, ALG2, ALG8, ALKBH4, AMACR, AMDHD2, AMPD2, AMPD3, AMZ2, ANKFY1, ANKMY2, ANKRD16, ANKRD27, ANKRD63, ANO10, ANO3, ANXA11, ANXA2, ANXA3, AP2A1, AP2A2, AP5M1, APBA1, APIP, APLNR, APMAP, APOH, APOL2, APPL2, APRT, ARAP2, ARHGAP25, ARHGAP39, ARHGAP44, ARHGEF10, ARHGEF11, ARHGEF16, ARHGEF18, ARHGEF25, ARL10, ARL15, ARL2, ARL3, ARL4C, ARL6IP5, ARPIN, ARRB2, ARSA, ART3, ARVCF, ASAP3, ASL, ASNS, ASPA, ASPHD1, ASRGL1, ASS1, ATAD3A, ATAD3B, ATAT1, ATE1, ATG4B, ATG5, ATG7, ATIC, ATP1B3, ATP23, ATP2B2, ATP5MJ, ATP5PO, ATP8A1, ATP9A, ATPAF1, ATPAF2, ATXN3, AVEN, B3GLCT, BAALC, BAG5, BAIAP3, BASP1, BBOX1, BCAM, BCAN, BCAS1, BCAT1, BCHE, BCKDHA, BCR, BCS1L, BDH1, BDH2, BHMT, BID, BLOC1S2, BLTP3A, BLTP3B, BLVRA, BLVRB, BMPER, BPHL, BRSK2, BST2, BTN2A1, BTN3A1, BTN3A3, C15orf40, C17orf100, C19orf53, C1QBP, C1S, C2CD2, C2CD4C, C2orf72, C2orf76, C4orf33, C6orf136, C8orf82, CA4, CAB39L, CABLES1, CABLES2, CACNA2D1, CACNA2D2, CACNA2D3, CACNB3, CALB2, CALCOCO1, CALU, CAMK4, CAMKK2, CAND2, CANX, CAP2, CAPG, CAPN2, CAPN5, CAPN7, CARD19, CARHSP1, CARMIL1, CARNS1, CARS1, CARS2, CARTPT, CASKIN1, CASP7, CAST, CASTOR1, CAT, CBR1, CCDC124, CCDC32, CCDC50, CCDC6, CCDC85A, CCDC88A, CCDC90B, CCDC91, CCM2, CD109, CD14, CD151, CD274, CD38, CD40, CD59, CD82, CDC37L1, CDC42BPA, CDC42BPB, CDH13, CDH20, CDH4, CDH8, CDK18, CDK5, CDS2, CEBPZOS, CEND1, CEP170B, CEP41, CERS1, CERS4, CES1, CFAP410, CFAP418, CFL2, CHCHD4, CHCHD7, CHD1L, CHGB, CHI3L1, CHID1, CHKB, CHL1, CHLSN, CHMP1A, CHMP4A, CHN2, CHORDC1, CIAPIN1, CISD1, CISD3, CKB, CLGN, CLIP2, CLTA, CLYBL, CMBL, CMIP, CMPK1, CNDP1, CNDP2, CNN3, CNNM1, CNNM2, CNPY4, CNRIP1, CNTN2, CNTN4, CNTN5, COA6, COA7, COL18A1, COLEC12, COMMD5, COMT, COPG1, COQ8A, CORO2A, CORO2B, CORO7, COTL1, COX16, COX20, COX7A1, CPLX1, CPLX2, CPM, CPNE1, CPNE2, CPNE7, CPPED1, CPT1C, CPT2, CPVL, CRABP1, CRELD1, CRELD2, CRIP1, CRMP1, CRPPA, CRYL1, CRYM, CRYZ, CSE1L, CSPG4, CTBS, CTH, CTPS1, CTSB, CTSC, CTSH, CTSZ, CTTNBP2NL, CTU2, CUL7, CYB5A, CYB5R1, CYB5R3, CYBRD1, CYLD, CYP4F11, D2HGDH, DAAM1, DAGLB, DAP, DARS1, DBNL, DBT, DCAF6, DCAKD, DCPS, DCXR, DDAH1, DDI2, DDT, DDX18, DDX19B, DECR2, DENND1A, DEPDC5, DEPTOR, DGKA, DGKB, DGKG, DGKI, DGKQ, DGLUCY, DHODH, DHRS1, DHRS11, DHRS4, DHTKD1, DIABLO, DIAPH1, DIP2A, DIRAS1, DISP2, DKK3, DLD, DLG1, DLGAP2, DLST, DMWD, DMXL1, DNAJA4, DNAJB1, DNAJB4, DNAJC11, DNAJC30, DNAL1, DNLZ, DNM1, DNM3, DNPH1, DOC2A, DOCK4, DPCD, DPP3, DPP7, DPYSL4, DTNBP1, DTYMK, DUSP19, DUSP23, DUSP3, DUT, ECE1, ECH1, ECHS1, ECI1, EEA1, EEF1AKMT1, EFEMP1, EFHD1, EFHD2, EFL1, EFNB3, EFR3A, EGFR, EHHADH, EIF1AD, EIF2A, EIF2AK4, EIF2B1, EIF2B3, EIF2B5, EIF4G3, ELP1, EMILIN2, EML4, EML6, ENDOD1, ENGASE, ENO1, ENOSF1, ENPP4, ENPP6, ENTPD2, EPB41L2, EPB41L3, EPHX1, EPHX2, EPN1, EPRS1, EPS8L2, ERAP1, ERC1, ERCC2, ERGIC1, ERICH3, ERLIN1, ESD, ESYT1, ESYT2, ETFB, ETFDH, ETFRF1, ETHE1, EVL, EZR, F12, F13A1, FAAH, FABP6, FAF1, FAH, FAHD1, FAHD2B, FAIM2, FAM107B, FAM131B, FAM162B, FAM171A1, FAM185A, FAM221A, FAM81A, FARP1, FAS, FASTKD4, FASTKD5, FBLN1, FBLN7, FBP1, FBXL18, FBXO2, FBXO22, FBXO6, FCER1G, FCGRT, FCSK, FDPS, FDX2, FDXR, FECH, FER, FGD4, FGF2, FGGY, FHIP2B, FHIT, FHL2, FKBP1A, FLNC, FLOT2, FMNL2, FN3K, FN3KRP, FNBP1, FOLH1, FOXRED2, FRRS1L, FSCN1, FSD1, FSD1L, FUCA2, FXN, GAA, GABRB1, GAK, GALK1, GALM, GALNS, GALT, GAMT, GAN, GANAB, GAPDH, GART, GAS7, GATD1, GBA2, GCA, GCAT, GCDH, GCLM, GCN1, GDA, GDPD5, GDPGP1, GFM2, GFPT1, GFUS, GGA3, GGACT, GGCT, GHDC, GIMAP4, GIPC1, GLB1, GLDC, GLG1, GLO1, GLOD4, GLRX, GLRX5, GM2A, GMPS, GNAZ, GNG12, GNG7, GNG8, GNPAT, GNPDA1, GOLGA3, GOLGA7, GOPC, GPC5, GPCPD1, GPD1L, GPR155, GPR162, GPR180, GPSM1, GPX1, GPX4, GRHPR, GRM7, GRN, GRWD1, GSDMD, GSDME, GSN, GSPT1, GSR, GSTM1, GSTM2, GSTM3, GSTM4, GSTM5, GSTO1, GSTP1, GSTT2B, GSTZ1, GXYLT1, GYS1, H6PD, HAAO, HACE1, HACL1, HACL2, HADH, HAGH, HBQ1, HDDC2, HDDC3, HDHD3, HDHD5, HEBP1, HEXA, HEXB, HEXD, HGH1, HHATL, HIBADH, HIBCH, HID1, HIF1AN, HIKESHI, HINT2, HINT3, HIP1R, HK1, HLA-A, HLA-B, HLA-E, HMBS, HMGCL, HMGCLL1, HMGN1, HNMT, HOGA1, HOMER1, HOMER2, HOMER3, HOPX, HP, HPCAL1, HPR, HRG, HSD17B12, HSD17B4, HSDL1, HSDL2, HSP90B1, HSPA13, HSPA1A, HSPD1, HSPG2, HTATIP2, HTT, HYI, IARS2, IBA57, ICA1, ICA1L, IDH2, IDH3A, IDI1, IDNK, IDUA, IFI16, IFI27L2, IFI30, IFIT2, IFT27, IGFBP2, IGLON5, IMMT, INF2, INPP1, INPP5A, INPP5D, IPO9, IQCB1, IQGAP1, IQSEC1, IRAG1, IRAG2, IRF3, ISCU, ISLR2, ISOC1, ISOC2, IST1, ITGA1, ITGA2, ITGA6, ITGB2, ITGB5, ITIH3, ITM2C, ITPA, IVD, JAKMIP1, JAM2, JAM3, JMJD6, JMJD7, JPT2, KANK3, KARS1, KATNAL1, KBTBD11, KCNJ10, KCNJ11, KCNJ9, KCNN3, KCNQ2, KCTD10, KCTD2, KCTD21, KCTD8, KDSR, KHK, KIAA0513, KIAA0930, KIAA1549, KIF21A, KIF21B, KLHL26, KNDC1, L2HGDH, L3HYPDH, LACTB, LACTB2, LBP, LCLAT1, LDAF1, LDAH, LDB3, LDHD, LETM1, LETMD1, LGALS8, LGALS9, LGI4, LHPP, LIMCH1, LIN7A, LMAN1, LMAN2L, LMBRD2, LMCD1, LMF2, LMNB1, LMO7, LMOD1, LNPEP, LNPK, LONP1, LPA, LPCAT1, LPCAT2, LPIN1, LRP1B, LRPAP1, LRPPRC, LRRC14, LRRC20, LRRC47, LRRC59, LRRC8A, LRRFIP1, LSP1, LSS, LY6H, LYPLAL1, LYRM4, LYRM9, LYZ, LZTFL1, LZTS1, MACF1, MACROD2, MADD, MAL2, MAN2B1, MAP1S, MAP2K4, MAP2K7, MAP3K6, MAP6, MAPK12, MAPK3, MAPRE1, MAPRE2, MARCKSL1, MAVS, MBLAC1, MBLAC2, MBOAT7, MCCC1, MCTP1, MCUR1, MDH2, ME1, ME2, ME3, MEAK7, MECR, MELTF, MESD, METTL26, MFN2, MGMT, MGST1, MGST2, MGST3, MIA3, MICAL1, MICAL3, MICU3, MIF, MIMS2, MINDY1, MIPEP, MKRN1, MLC1, MLEC, MLYCD, MMAA, MNDA, MOBP, MOCS1, MOCS2, MOCS3, MOGS, MON1B, MOXD1, MPI, MPP7, MPRIP, MPST, MPZ, MRAS, MRE11, MRGPRF, MRI1, MRM3, MRPL1, MRPS24, MRPS27, MRS2, MSMO1, MSRA, MSTO1, MT1E, MT1F, MTAP, MTARC1, MTARC2, MTCL3, MTDH, MTERF4, MTHFD1, MTHFR, MTHFS, MTIF2, MTIF3, MTMR7, MTPAP, MTRR, MTSS2, MTURN, MTX3, MUL1, MVD, MVK, MXRA7, MYH14, MYH9, MYO1C, MYO5A, MYO5C, MYOM2, MYORG, NAA80, NAAA, NADK2, NAGK, NANS, NAP1L1, NAPA, NAPB, NAPG, NAPRT, NARS1, NAT14, NAXD, NCALD, NCEH1, NCKIPSD, NDRG1, NDRG4, NDUFAF1, NDUFAF2, NDUFAF4, NDUFAF5, NDUFAF7, NDUFS2, NDUFV3, NECAB2, NECTIN1, NEK7, NENF, NFU1, NGEF, NHERF2, NHLRC2, NINJ2, NIPSNAP1, NIPSNAP2, NIPSNAP3A, NIT2, NLRX1, NME1, NMNAT3, NMRAL1, NMRK1, NMT2, NNT, NPEPL1, NPLOC4, NPM2, NPTXR, NQO1, NQO2, NRIP2, NRP1, NRP2, NSF, NSFL1C, NSMF, NSUN2, NT5C, NT5C1A, NT5C2, NT5C3A, NT5DC2, NT5DC3, NTM, NTPCR, NUAK1, NUB1, NUBPL, NUCB2, NUDC, NUDCD1, NUDCD3, NUDT14, NUDT18, NUDT5, NUDT6, NUDT9, NUMA1, NUMB, NUP50, NXN, OAS1, OCIAD1, ODR4, OGFR, OMG, OPA1, OPLAH, OPTN, ORM2, OSCP1, OSGEP, OXA1L, OXNAD1, OXSR1, P2RX7, PACSIN3, PADI2, PAG1, PAICS, PAK1, PALD1, PALM, PALM3, PALS1, PALS2, PAM16, PANK2, PANK4, PANX1, PAPLN, PARK7, PBXIP1, PC, PCK2, PCP4L1, PCYOX1, PCYOX1L, PCYT1A, PCYT2, PDE1B, PDE1C, PDE4D, PDF, PDHX, PDIA4, PDK1, PDK2, PDLIM1, PDLIM2, PDLIM4, PDPR, PDXDC1, PDXK, PDXP, PEPD, PEX19, PEX5L, PEX6, PFAS, PFKL, PFKP, PGAM5, PGD, PGM1, PGM2, PGM2L1, PGM3, PGP, PHACTR2, PHGDH, PHYH, PHYKPL, PI16, PIK3CD, PIP4K2A, PIP4K2C, PISD, PITPNB, PITPNC1, PITPNM3, PITRM1, PLA2G4C, PLA2G6, PLA2G7, PLAA, PLCB4, PLCD1, PLCD3, PLCG1, PLCXD3, PLD2, PLD3, PLEKHA1, PLEKHA2, PLEKHG5, PLEKHM2, PLGRKT, PLIN3, PLIN4, PLPBP, PLPP6, PLTP, PLXNA2, PLXNA4, PLXNC1, PLXND1, PMM2, PMPCA, PNKD, PNMA2, PNMA8A, PNMA8B, PNP, PNPLA7, PNPO, POFUT1, POLR2E, POLR2H, POLR2M, POMGNT2, PON1, POR, PPA1, PPA2, PPAT, PPFIA2, PPFIA4, PPFIBP2, PPIA, PPID, PPIF, PPIH, PPIL3, PPM1F, PPM1J, PPP1R12C, PPP1R14B, PPP1R14C, PPP1R16A, PPP1R1A, PPP1R21, PPP1R37, PPP1R7, PPP2R2A, PPP2R5A, PPP2R5C, PPTC7, PRDX1, PREP, PREX1, PRKAR2B, PRKCA, PRKCB, PRKCD, PRKCSH, PRKG1, PRKN, PRNP, PRODH, PRPSAP2, PRUNE1, PSAT1, PSMB3, PSMD9, PSME2, PSMF1, PTER, PTGES, PTGFRN, PTGR1, PTGR2, PTGS1, PTPA, PTPMT1, PTPN1, PTPN9, PTPRE, PTPRN2, PVR, PYCR3, PYGB, PYROXD2, QARS1, QDPR, QNG1, QPCT, QPCTL, QPRT, QRSL1, QSOX2, QTMAN, RAB18, RAB24, RAB37, RAB3C, RAB3D, RAB3GAP2, RAB5B, RABL2A, RALBP1, RAP1GAP, RAP1GAP2, RAPH1, RASA1, RASAL1, RASGRF1, RASGRP1, RBBP9, RBP1, RBP7, RBSN, RCAN1, RCN1, RCSD1, RDH11, RDH13, RDH14, RECQL, RELCH, RELL1, RELL2, REM2, RETREG2, REXO2, RFK, RFT1, RFTN1, RGMA, RHBDL3, RHCG, RHOBTB3, RHOG, RHOT2, RIC8A, RIDA, RIGI, RIMOC1, RIMS3, RINT1, RLBP1, RMDN2, RMDN3, RMND1, RNASEL, RNF25, RNPEP, RPA1, RPA2, RPAP1, RPE, RPL13, RPS6KA2, RPTOR, RRM2B, RTCA, RTN3, RTN4, RTN4IP1, RUFY1, RWDD1, S100A13, S100A4, S100B, SAA2, SARDH, SARM1, SARS1, SARS2, SART3, SAT2, SBF1, SBSPON, SCAMP1, SCCPDH, SCFD1, SCFD2, SCG2, SCIN, SCLY, SCN4B, SCO1, SCRG1, SCRIB, SCRN2, SCRN3, SDHAF4, SDR39U1, SDSL, SEC13, SEC14L2, SEC14L3, SEC23A, SELENBP1, SELENOI, SELENOO, SEMA4A, SEMA4D, SEMA7A, SEPTIN9, SERAC1, SERGEF, SERINC5, SERPINB1, SERPINB9, SERPINF1, SESTD1, SFXN3, SFXN4, SFXN5, SGCD, SGPL1, SGSH, SH3BP1, SH3GL2, SH3GL3, SH3PXD2B, SHC2, SHC3, SHF, SHMT1, SHPK, SIAE, SIDT1, SIK3, SIRPA, SIRT3, SIRT5, SKIC2, SKIC3, SLC14A1, SLC15A2, SLC17A6, SLC18B1, SLC1A4, SLC22A23, SLC25A12, SLC25A15, SLC25A19, SLC25A22, SLC25A23, SLC25A26, SLC25A27, SLC25A29, SLC25A3, SLC25A32, SLC29A1, SLC2A12, SLC2A5, SLC33A1, SLC38A3, SLC39A12, SLC44A2, SLC5A6, SLC60A1, SLC66A2, SLC6A17, SLC6A7, SLC75A1, SLC7A11, SLC7A2, SLC7A5, SLC7A8, SLK, SMIM12, SMPD3, SNCG, SNPH, SNTB1, SNX1, SNX16, SNX32, SNX9, SOD3, SORBS1, SORBS3, SORCS2, SORD, SPATA20, SPCS3, SPON1, SPR, SPRYD4, SPTLC1, SQOR, SRC, SRI, SRPRB, SRR, SRXN1, SSB, SSTR2, STAC2, STAMBP, STAMBPL1, STARD10, STARD5, STARD7, STAT1, STAT6, STING1, STK39, STOM, STON2, STX16, STX17, STX1A, STX7, STXBP5L, STXBP6, SUCLG2, SUGT1, SULT4A1, SUMF2, SUN2, SURF1, SUSD5, SV2B, SVBP, SVIP, SWAP70, SYN3, SYNE1, SYNM, SYNPR, SYT3, SYT7, SYTL2, TAB1, TAC1, TACC2, TAGLN3, TALDO1, TAMM41, TANGO2, TAPBPL, TARS1, TARS3, TATDN3, TBC1D1, TBC1D17, TBC1D9B, TBCB, TBCC, TBCD, TCP11L1, TDP2, TECPR1, TENM4, TESC, TFAM, TFB1M, TGM2, TGOLN2, THAP4, THBS2, THEM6, THEMIS, THG1L, THNSL2, THTPA, THUMPD3, TIAM2, TICAM2, TIGAR, TIMCC, TIMM21, TIMM44, TIMM9, TK2, TKT, TLN2, TM6SF1, TMEM120A, TMEM120B, TMEM126A, TMEM128, TMEM132C, TMEM135, TMEM141, TMEM14C, TMEM150C, TMEM160, TMEM163, TMEM177, TMEM231, TMEM245, TMEM43, TMEM63A, TMEM70, TMEM94, TMPRSS5, TMT1B, TMTC4, TMX4, TNFAIP2, TNS3, TOM1L2, TOMM22, TOMM34, TOMM70, TOR1A, TOR1AIP2, TOR1B, TP53I3, TP53RK, TPD52L1, TPD52L2, TPK1, TPMT, TPP1, TPRG1L, TRAF6, TRAP1, TRAPPC5, TREX1, TRIAP1, TRIM2, TRIM25, TRIM36, TRMT1, TRNT1, TRPM3, TRPV2, TSLIG1, TSLIG3C, TSPAN15, TSPAN2, TSPAN33, TSPAN9, TSPO, TST, TSTD1, TTC27, TTC38, TTC39B, TTC5, TTL, TTLL12, TTYH1, TWF2, TXN, TXNL4B, TYK2, TYMP, UAP1L1, UBASH3B, UBFD1, UCHL3, UEVLD, UFL1, UGGT1, UGP2, ULK3, UMPS, UNC13C, UNC5A, UPF3A, UQCC6, UQCR10, USO1, USP47, VAC14, VAPB, VAT1, VAT1L, VEZT, VKORC1, VPS13A, VPS13C, VPS13D, VPS36, VPS4A, VSNL1, VSTM2B, VSTM2L, VTA1, VWA7, VWA8, WARS2, WASHC2C, WBP2, WDR17, WDR37, WDR41, WDR45B, WFS1, WIPF3, WIPI1, WIPI2, WNK2, WWOX, XYLB, YEATS4, YJEFN3, YOD1, ZC3HAV1, ZDHHC20, ZFAND1, ZFYVE21, ZMPSTE24, ZNF598, ZNG1A, ZYG11B, ZZEF1
Column: 41588_2025_2291_MOESM3_ESM.xlsx-Table_S3-Unnamed_7

Paper: PMC12425806 (part 1 of 6)
